Gene lists read by software from the paper's tables and supplementary files (Rummagene). Names were converted to human gene symbols, whatever the organism studied; row order is not kept.

Genes (5): CD5, TIA1, CD8A, NCAM1, CD4
Column: mco-23-01-02862.nxml-Table_II-Antibody

Paper: PMC12152411
